Source: Rummagene, which extracts columns of genes from supplementary tables. Genes are given as human symbols even where the study used another organism, and not in the table's order.

Genes (10): CHUK, RELA, IFNG, HSP90AA1, IL1B, MAPK3, MAPK1, ESR1, IL6, RAF1
Column: pharmaceuticals-18-01072.nxml-Table_2-Target_Name

Paper: PMC12299951
